Paper: PMC11126771
Gene lists read by software from the paper's tables and supplementary files (Rummagene). Names were converted to human gene symbols, whatever the organism studied; row order is not kept.

Column: mmc1.pdf-2-THBS1
Genes (12): AKT1, APLN, BMP2, ITGB3, PECAM1, PIK3CD, PRCP, SMAD1, TGFBR2, TGFBR3, VEGFA, VEGFB
